Paper: PMC12539210
Source: Rummagene, which extracts columns of genes from supplementary tables. Genes are given as human symbols even where the study used another organism, and not in the table's order.

Column: joces-138-264376-TableS1.xlsx-HDAC7_interaction_partners-Gene_abbreviation
Genes (68): ARCN1, ARHGAP15, ARHGAP45, ARHGDIB, ARHGEF7, ARPC2, CAPG, CAPZB, CD2AP, CDC37, CDV3, CLIC1, CORO1B, CORO1C, DBNL, EEF2, EIF2A, EIF4B, ESYT1, ETF1, FERMT3, FHOD1, G6PD, GRK2, GSN, GSPT1, HCLS1, HSPA5, IGBP1, INPP5D, IRAK4, IST1, KTN1, LASP1, LCP1, LCP2, LRRFIP1, MAP4, MTRR, MTSS1, MYO1E, NIBAN2, PCBP2, PDAP1, PDLIM5, PDLIM7, PEA15, PICALM, PKM, PLIN3, PRDX1, PTPN6, RABGAP1L, RASA1, RPAP3, RPS6KA1, S100A11, SNX9, SRP54, STK10, SUGT1, SWAP70, TACC2, TNS3, TRIM25, VIM, YWHAH, ZYX
